Paper: PMC6637224
Gene lists read by software from the paper's tables and supplementary files (Rummagene). Names were converted to human gene symbols, whatever the organism studied; row order is not kept.

Column: mmc1.docx-0-Gene
Caption: Supplementary material
Genes (7): GAPDH HPRT1 SDHA SIRPA TBP TNFRSF11A TRAP
